Source: Rummagene, which extracts columns of genes from supplementary tables. Genes are given as human symbols even where the study used another organism, and not in the table's order.

Genes (31): AIP, ALK, APC, ATM, BAP1, BLM, BMPR1A, BRCA1, BRCA2, BRIP1, BUB1B, CDC73, CDH1, CDK4, CDKN1C, CDKN2A, CEBPA, CEP57, CHEK2, CYLD, DDB2, DICER1, DIS3L2, EGFR, EPCAM, ERCC2, ERCC3, ERCC4, ERCC5, EXT1, EXT2
Column: CAC2-41-218-s001.xlsx-Table_S2-Unnamed_1
Caption: SUPPORTING INFORMATION  Click here for additional data file

Genes (31): EZH2, FANCA, FANCB, FANCC, FANCD2, FANCE, FANCF, FANCG, FANCI, FANCL, FANCM, FH, FLCN, GATA2, GPC3, HNF1A, HRAS, KIT, MAX, MEN1, MET, MLH1, MSH2, MSH6, MUTYH, NBN, NF1, NF2, NSD1, PALB2, PHOX2B
Column: CAC2-41-218-s001.xlsx-Table_S2-Unnamed_2
Caption: SUPPORTING INFORMATION  Click here for additional data file

Genes (32): PMS1, PMS2, PRF1, PRKAR1A, PTCH1, PTEN, RAD51C, RAD51D, RB1, RECQL4, RET, RHBDF2, RUNX1, SBDS, SDHAF2, SDHB, SDHC, SDHD, SLX4, SMAD4, SMARCB1, STK11, SUFU, TMEM127, TP53, TSC1, TSC2, VHL, WRN, WT1, XPA, XPC
Column: CAC2-41-218-s001.xlsx-Table_S2-Unnamed_3
Caption: SUPPORTING INFORMATION  Click here for additional data file

Genes (52): ALK, APC, ATM, BMPR1A, BRCA1, BRCA2, BRIP1, BUB1B, CHEK2, CYLD, DDB2, DICER1, ERCC2, ERCC3, ERCC4, ERCC5, EXT1, EXT2, EZH2, FANCA, FANCB, FANCD2, FANCE, FANCG, FANCI, FANCL, FANCM, FH, FLCN, HNF1A, MET, MLH1, MSH2, MSH6, MUTYH, NBN, NF1, NF2, NSD1, PALB2, PRF1, PTCH1, RAD51D, RB1, RECQL4, RET, SLX4, TMEM127, TSC1, TSC2, WRN, XPC
Column: CAC2-41-218-s001.xlsx-Table_S3-Unnamed_2
Caption: SUPPORTING INFORMATION  Click here for additional data file

Paper: PMC7968885
